Paper: PMC9834298 (part 2 of 3)
Gene lists read by software from the paper's tables and supplementary files (Rummagene). Names were converted to human gene symbols, whatever the organism studied; row order is not kept.

Column: 41408_2023_787_MOESM6_ESM.xlsx-Exp2_DMSO_HFG_24hr-ensembl_gene
Caption: Supplemental Data S3
Genes (2260): MYC DTNB EBPL NDFIP1 MEX3C PARP14 EEF1E1 GYPE SLC20A1 MS4A1 NDUFB7 HAX1 AP1S1 CNBP TRA2B ANP32E YWHAH TRAPPC1 WDR33 ATXN1 NHLRC3 ZNF562 CCDC167 PSMC3 MRPS6 EI24 PNKD NATD1 USP15 POLR2J MAPK10 PIK3CA PURB PTGES3 FKBP5 CRIP1 ZCCHC3 CDC42SE2 LMAN1 APLP2 KMT2B ZNF106 CLIC2 EIF1AX CLEC2B SHOC2 ZCCHC8 FAM13A HBQ1 ZDHHC2 SUPV3L1 CSNK1D HACD1 NHLRC4 ZNF639 TMEM208 GNG5 HNRNPU CUL3 DUSP1 HSP90B1 TXNDC17 ATP2B1 PMM2 RAB13 ZNF532 TOPORS CEBPB FBXW11 UBALD2 FCHO2 TRIM59 NR4A2 CCNL1 SBF1 MSMO1 RPA3 PMPCB ZNF770 RPL10 MORF4L2 GTPBP2 RPL36 RTN4 MRPS34 LBH ERG28 PMAIP1 SFPQ UBB ZNF121 GPATCH8 SCAMP2 SNCA TMEM167A SSR2 RBM5 UBR2 KMT2C NFE2L3 UBE2E2 RPS27 TMBIM1 RCN1 TMCO1 BTG3 ZBTB20 RSBN1 CPEB2 CHST7 FBXO34 EIF1 BRD4 GYPB BSG PSMB4 PAICS GABARAPL1 NFIX LYAR OPA1 AMMECR1L SDHB MAP2K3 HEMGN SLC25A5 NFKBIZ MIER1 IBA57 SIAH1 HNRNPA2B1 HBD CD79A RACK1 HIKESHI PRP4K NFE2 CALM1 SPG11 NUDT1 REV3L AP1G1 UBQLN1 HNRNPC SLAMF7 UTY RAC1 TMEM258 GATAD2A SLC38A10 NFKBIE CHPF MXD4 IK NOP10 GTF3C6 DEGS1 TLE3 NCF2 SSBP2 RDX MTMR3 RRP1 DERL1 STAT1 SRD5A3 COPS6 SPG7 UFD1 CCDC69 PLPP5 TRIP11 TAPBPL MAZ PIM1 FBXW5 HERPUD2 GDE1 PUM1 MORN3 TOR1AIP2 ELOB GSK3A TUFM COPA USP8 SRP14 RALGPS2 ARL4A H2AJ ZMYM2 WASHC3 OTUD7B NFYB TCEA1 KIAA0040 LOC122455342 EDEM3 CA2 FBXO9 MIMS1 FYTTD1 GRN THUMPD1 BMP2K MRPL39 PPP2CA NUGGC DNAJA2 ITGA6 ANK1 SSR3 TXNDC15 FBRS PAN3 RPL31 UBE2W GKAP1 FUT8 RYK UBE2D1 ARIH1 ZBED5 WTAP TOLLIP TERF2IP MYNN DESI1 NADK ANAPC5 TTC39C MTO1 H3-3B RRBP1 GOT1 USP53 GTF2A2 SYVN1 CAPRIN1 KDELR2 PIGQ CDKL5 IST1 CALCOCO1 QKI SRP72 NOL9 HCFC1R1 MGAT1 B9D1 RPS27L KRTCAP2 GIGYF1 SPAG9 PHB1 TSPAN5 LSM3 SUPT3H MRPL41 CCR7 FOXP1 NADSYN1 LARP1 PBDC1 STK17A SMC1A MTURN RSF1 P4HA1 LY96 WHAMM MAP2K2 ETF1 TNRC6B LEPROT HBG1 R3HDM4 SENP6 RBM33 AP1M1 SRPRA HOMER3 MKRN1 FRYL MNT LRRK1 PFDN4 RAB27A XPO7 YRDC EAF2 RAB5A MAP4K4 CCDC90B SOX6 BBS12 NDUFAF3 GPI CMTM6 MXD1 GTF2B PPP1R14B CHCHD1 MAP4K5 CNPY2 FHDC1 SRSF8 UBE2V2 NIBAN1 PCGF3 NAXE PDXK NAA50 RNF149 ZNG1E SLC12A2 YWHAB BTG2 MFSD11 ZPR1 ZMAT2 RNF11 MIB1 PPP1R15A CAV1 RSRC2 CALR WDR43 RAB8A TNFRSF12A ADSS2 RAB9A DNAJB1 RAD23B N4BP2L2 RORA BUB3 PFDN2 DENND4A EIF4G2 ROCK1 HSPD1 DHX36 ANKLE2 BRI3 SCPEP1 EBAG9 MED13 GLRX PBX1 TMED2 MICOS13 MRPS10 MYO6 ERLEC1 HBA2 FBXO7 RPL27A RB1 BRAF RPL22 PRADC1 ZHX2 KCNAB1 RYBP KAT6A RAB14 SERINC1 SUZ12 PANK2 TIMM44 IGF2R TMED9 GCFC2 SLC38A5 ARPC5 MAPK1IP1L PCMTD1 ANG RPS23 DNAJC1 IRF4 THUMPD2 CD47 MFN1 RALA ZNF83 TRADD FAM117A PTMS EBF1 SRSF6 SPECC1 S1PR2 DMAC2L AAK1 BOD1L1 DNPH1 BABAM1 EIF2AK1 ITGA4 ATP6AP1 TGIF2 EIF3J CHPT1 ABHD14A IER5 SLC40A1 RAB11FIP1 STT3B MPLKIP BST2 MFSD12 AKAP8L MDK SNRPA GTPBP8 DGKE IDH2 UBE2Z MAP1LC3B2 SSB FZD5 TRIM72 ANXA6 USP9X RPS6KB1 NFKB1 SAP30BP CHMP2A DHX37 TNS1 NCOA7 TMX4 FYN ITSN2 SRSF11 DNAJC3 MBTPS1 CDK13 PAAF1 LAGE3 SCYL2 KDELR1 UBE3A CHID1 S100A6 ODC1 JAZF1 GPR160 WNT5B HELLS VAMP8 PAK2 MLLT3 PNPLA8 PDIA3 CEBPZ CFDP1 ATP6V1C1 ATXN7L3B HAPSTR1 RNF115 GRPEL1 KLF10 CNTRL LGMN DDIT3 SLC35F2 ARLN SLC25A6 PPME1 PRKACB NSD3 LARP4B POLH PPA1 PEA15 UBE2L3 MACO1 TMEM160 UPP1 OGT FICD UBA52 ATAD2B RPAP2 SAT1 GART NDUFAF4 STX3 ZFP36L1 PEBP1 CHMP4B FUBP1 DDOST ACAP2 PSPC1 LYRM1 FSAF1 HSP90AA1 PPP4R3A TATDN1 TIMM13 PDGFA PSMD12 IDNK SND1 LONP1 JOSD2 PSAP BRK1 SDC1 OGA CD9 BMI1 MSI2 ISCA1 BTG1 NABP2 HNRNPA0 ATF7IP OFD1 H2AZ1 PLEKHJ1 PABPC4 ZMYM5 VAMP2 RRS1 SYNCRIP RRM2 MCM4 EML4 DNAJA4 NPRL3 DNAJB14 MBNL2 ART4 JUNB KLHL28 NDUFAF2 PEF1 XRN1 TFG NOP53 ACP1 BEX2 BTF3L4 RCHY1 LBR ZNF830 VPS51 POP5 MRPL10 SART3 GIGYF2 PRDX5 TRAPPC6B CHCHD2 DDI2 NUDT4 COX14 CENPF SRM SEC31A RPLP2 SLC25A33 ABCA1 CPM LRRC75A UPF2 PPP6R3 MRPL55 TAGLN2 SEL1L GPX1 RFESD STOM LPIN2 TRNAU1AP FNIP1 CETN2 EMC8 STAG2 CTSH ATF1 CNOT4 GNLY RHAG DDX27 PPP1R15B SPTSSA TNFAIP3 TRIM13 RPL41 THRAP3 TMSB10 FOXO3 CCDC137 MORF4L1 SUGT1 TFAM ATP5F1E MKI67 ULK1 FUCA2 EIF2S2 HBS1L SAMD9L CD53 SNW1 MICAL3 TMEM59 ZFX NME4 COPE TARDBP RPS11 EBNA1BP2 RCL1 VAPA TSNAX YY1 RASSF6 DNAJC15 ANKRD9 PHF3 CIRSR GTPBP1 BID PHC3 CREBBP H1-2 DYRK1A CALM3 TAB3 CASP10 STX6 HINFP SNX3 EBP GAPVD1 TNFRSF17 FOS RPL7L1 CD74 MKLN1 TIMM9 EDEM2 EIF4B MYL12B ARMCX3 UBE2F CCDC85B MCM3 DYNLT1 DUSP22 TM2D3 CORO1B KMT5A TRAF4 TMEM219 ZMYND11 TAPT1 TP53 MRPS22 ZNRD2 ABCE1 ABHD5 SERPINB9 TMEM238 FAM89B EXOC1 ATP5F1D KIAA1586 FTH1 EVI2A IER2 GINS2 PAWR ERP29 NUDT19 UFC1 MAGOH TNPO1 RPSA HMGCL SPTBN1 U2SURP FBXW7 DAD1 SEC14L1 CD46 TMEM147 NFE2L2 GLS PAPSS1 YIPF6 MANF ANKH SRPK1 THOC2 LYL1 POU2AF1 ZNF264 SYF2 APPBP2 SLU7 ANKRD10 PARP1 ANKRD40 COPS3 CHST15 PPIL4 INPP5F MARCKS ARFRP1 ATP6V1B2 SEC24D RPS2 FURIN NOP58 IVNS1ABP ANAPC16 CTSS CLK3 COA8 GEM RNF10 HBM PIM3 ARID4A METRN ARL6IP4 TAF1D RELB PYROXD1 NBDY STAM PRPF38B RBM7 KCNK6 IL12RB2 AFMID PDCD2 TMCC2 MDM2 ATP6V1F GOLGB1 ARHGDIB TRIB3 SEC11C ADRM1 CENPU KTN1 KIF5B EIF3M OGFOD1 TRAK2 TNFRSF9 FBXO21 MYL6 CASTOR2 NUFIP2 RNF144B RPLP0 PBXIP1 UBE2H ZNF7 EIF2AK4 MIA2 TXNIP NUDT5 RPL14 LEMD3 HMGA1 SKIL RHEB CDK17 SVIP H2BC11 COPZ1 TMOD3 CBX6 RBMX RCOR3 HINT1 SYTL1 FAM107B GCA NPM3 COQ10B COPS5 STK17B GPATCH4 EIF3E SMC3 PNO1 PSMA5 MRPS21 HIVEP2 PNPT1 P4HB CDC34 NFE2L1 PRDX4 RAB22A CBX5 DYRK4 LRRFIP2 ZNF281 TGFBR3L SNRPG MED10 NUP98 AIRIM TRAM1 HSPH1 CSDE1 RAD54L2 RRP15 YPEL3 VCP CLCC1 PIN1 PRMT3 RPL23A RAP2B NFIL3 RFC1 ATF4 COPB2 DDX6 IRS2 FBXL3 NEDD4L BPTF MFF SRSF3 CLCN3 DRAM1 BUD31 GSTP1 NUP50 UBE2B TSLIG3A STXBP3 PRPF40A NOLC1 DENND2C NR3C1 MEF2A ATP2B4 KLF6 PTCD3 RRP8 PSMD9 CHURC1 NT5C SPCS1 P2RY10 SLC2A1 HNRNPDL CPEB4 RALGAPA1 ZKSCAN8 ALAS2 PUS7L XPOT CHD1 UBE2A MEF2C SDHAF1 IFRD1 SCP2 TCF3 TSPO2 IRF2BP2 TALDO1 SQSTM1 RPS4Y1 SYS1 RPL23 LAX1 HM13 CCDC66 GSTO1 PLEKHM2 SLC50A1 PLCG2 NFKB2 PSMA4 RABGGTB CHD4 LAMTOR5 TMEM192 NDUFV1 DEDD2 HMGCS1 ZFTRAF1 MRPL50 C6orf62 OTUD1 SF3B3 DGUOK MED13L RPS19 COPG1 SEPTIN7 FNTA FEM1A SLC25A37 LAMTOR1 UBE2G2 FGF2 FKBP11 TMEM218 IDI1 GDF15 TRAM2 CDKN2C FXYD5 DNAJC12 MAGEH1 PPP1R12A PNPLA2 SSR4 PRDM2 TECR FAIM FABP5 GAPDH PARL HSD17B4 SRSF10 BNIP3L RLIG1 PIM2 EIF2B4 BAX SDHD CDC37 XRCC4 RPL6 IDH3G ZNF273 H2AC6 KDELR3 AP2S1 MT1X UBE2D3 FMC1 NIPBL SET CDC6 GGH UROS S1PR4 HADHA SNU13 UQCRC1 GUF1 ASH1L TSPYL1 GOLGA2 FBXO16 H4C9 CYBC1 MTRFR ATRAID OARD1 NDUFA1 GABPB1 C1orf52 RIPOR1 HSPB1 SNRPD1 GPBP1 PDCD7 EVI2B MRPS15 STK40 MED31 USP36 PARK7 ACTR3 TAL1 ATP13A3 NINJ1 MMAB NT5C3A RAB7A ACTR10 YAF2 CRBN AEBP2 DCP1A NDUFAB1 UTP11 PSMD2 STXBP6 EZH1 SEC61G SERTAD1 TYW5 OSTC AP3B1 PHGDH HMGB2 RNASEH2C CFAP97 CYLD SLC35B1 CRIPT ATP1B1 SMARCE1 CLDND1 AHSP CTSD MSN ZNF267 DST BACH1 PPP2R2A CAST HTATSF1 EIF3F MLKL TRIM58 C9orf85 SLC25A4 PRDX1 MARCHF6 GCLM NDUFB4 TCEANC GADD45B CDK14 RAP2C ATXN2L DCAF13 PJA2 DUSP11 EP300 DDX5 USP22 FHL1 TRIM23 HMOX1 RAB18 CAPZA2 TUBB4B ATP5PF SMG1 TOP2A NICOL1 HACL1 SLTM CMTM3 SLC35F5 NFIA MED25 RPN2 CERCAM NFKBIA KRCC1 TENT5C NUCB2 CD38 RPS3 MLEC HMCES PGP RPL4 NR1D2 ELP2 STIP1 METTL9 NCAM2 EDEM1 CYBA DHRS7 CXXC5 SLC38A1 NOP14 ADNP MGME1 TMEM109 SLC39A10 LDHB RPF2 PAFAH1B2 FIP1L1 CCDC186 COMTD1 KPNA1 PPP4R3B RBM8A CASP8 PAXX XBP1 CUL1 TXNL1 TMEM179B AIP STK38L SMAP1 IRF1 ISCU PRKDC PDRG1 USP12 TMEM230 TOP1 COQ8A UBR4 OXA1L ZBTB44 UROD SLITRK5 GTF3C4 COX8A QPRT LARP4 RBX1 EIF3L TCERG1 UBAP2L SPEN PANK3 FAM133B CNPY3 RPS4X GNAI3 PSMF1 SPCS2 ASNSD1 VPS13C AURKAIP1 EIF2S1 MRPL13 PLXNB2 TPRKB BCAS2 HSPA8 PIK3IP1 SETD2 CFLAR CIAO2A ZFR GTF3A VMP1 COX6C C19orf25 HNRNPH1 RIMOC1 ATP5MC3 UIMC1 ADAM10 SMAD5 UBC EIF1AY RASGEF1B SLC4A1 RAP1B RPL3 DNAJB4 CTNNB1 SOX4 TFRC BOLA3 EIF6 YARS1 FRA10AC1 ATP5PO UBLCP1 REX1BD TMC5 MYL6B INTS13 USP48 ABCB10 DNMT1 HIVEP3 RBM6 ZNF805 NAMPT CLNS1A ADPRS NDUFS5 MINPP1 RPL11 NUDC PRRC2C CNOT9 MPZL1 WSB1 RBBP6 ACADVL KMT5B VIM MRPL18 MRPL58 MPC1 USP3 ST3GAL1 WAC SLC44A1 CAPN2 TNFRSF18 ZC3HAV1 ASF1A CLTB PNRC1 TRMT10C WRN KDM6B DHX15 FN1 CRB1 PDE4B SDAD1 DNAJC10 RIT1 KCNN3 ARL8A SELENOS LRRC59 ZNHIT1 MAT2B PCF11 SWT1 NSUN6 VCPKMT WDR45B CSNK2A1 FBXL20 RRAGC RNF19A ACAT2 GTPBP4 PDIA2 MCM5 HUS1 RHOC CD79B HSPA5 SEM1 METTL5 PLXNA1 DCUN1D5 LITAF RMND5A DPM2 CDC42SE1 TGS1 NECAP2 CNOT6L TMEM214 AGO2 KLHL21 HNRNPAB RWDD1 JTB TRA2A UQCR10 PHB2 ZBTB38 PYURF TSTD1 ALYREF GLUL TOMM7 FLCN FAM162A POU2F2 COX17 SKP1 NPC2 LIMD2 HSPA9 PRKCSH TIAL1 MYG1 TRPM7 PCLAF RPS6KA3 BLNK JUND DYNC1I2 ST3GAL6 SREK1 TSG101 MOCS2 TACC1 KLF1 TIMM10 PPM1G PDK1 COA1 NSRP1 TEX264 ACTB HECTD4 RPL29 PTPN18 NDUFC1 CFL1 DCAF12 GPRIN3 FGD4 COMMD3 JUN NDUFB2 ZNF275 NDUFA8 KDM5B NUB1 ERMAP ZNF638 COX5B EPB42 EGR1 CHAC2 UBL5 MOB4 CALM2 LRRC2 HNRNPM PLEC OST4 FADS1 NDUFB3 RIOK3 ZNF207 PSMA7 SRSF7 GNAS CLPX CUL5 SOD1 CCNT2 MDH1 MOB2 AHNAK MXI1 SDE2 TFDP2 TMEM97 FAM241A BTBD1 HMMR HIVEP1 RRP9 CYSTM1 GTPBP10 DNASE2 PSMG3 SENP5 DNAJB6 AP1S2 DHX29 DCAF8 CSNK2A2 BBLN PGM3 CCNI CCDC88A ATP5ME MAN2A2 PPP1CA CDC27 CNN2 PLP2 NDEL1 APPL1 MRPL22 FECH ARPC5L ALKBH7 ARMC8 RBM15B PSMD7 ACSL6 LUC7L2 SP100 DNAJB9 CBLL1 ZBTB21 PPP1CB ADIPOR1 CD48 CHP1 SMAP2 ELF1 DBI RPL34 CPT1A FAM174A TLK2 LACC1 TMEM106C IL7R NCBP2 DTWD1 RPS16 C11orf58 GNA13 SF1 COXFA4 UQCRB CHD9 ITM2C LRPAP1 CEP95 TDG RUFY3 SPCS3 PKM H3C10 TUBA1C MCMDC2 HEXIM1 CITED2 TSSC4 MBOAT2 MTDH BPGM PPCDC DKC1 FAM13B JMJD1C FBXO28 KDM7A RTF1 CSPP1 TMEM106B INSIG1 EAPP LCOR KLF3 CCDC59 IP6K1 CPNE3 MZB1 BANP SLC22A1 HERPUD1 IRAG2 KATNA1 LLPH ARPC2 XRCC6 HNRNPH3 PAIP2 CDKN2AIP AKAP19 WDR75 SFSWAP CD151 SYNGR2 LYZ TESC CDK2AP2 MCUR1 ATXN2 SLC3A2 CD36 ITPR2 CPOX CLK4 JAGN1 PDCD10 JCHAIN C1D CD44 DPM3 GMPPA PPDPF SELENOK ZBTB10 MANEA HMGN3 ZFY CBR1 INTS6 DPH3 AUP1 UQCRQ PER2 DCTN3 AMPD3 CGGBP1 MAN1A1 ANAPC11 GLRX2 PPTC7 PRDM1 PHF20L1 UQCRH RGS13 LAMP3 YWHAZ CRK RBM39 C15orf40 SELENOM CYB561D2 RAB10 EIF2S3 ATG12 GLRX5 HRK BRD8 C12orf57 CCDC110 GSTK1 TACO1 RRM1 SERP1 TNFRSF10D CPSF2 NENF FBXW4 THSD7A ANXA5 SERINC2 USP32 SRFBP1 SRGN RPRD1B MBP RC3H1 LRIF1 S100A4 RBM22 MYL5 GOLPH3 RICTOR IFT57 PAPOLA GYPA RAC2 INO80 PARP4 PALM2AKAP2 ITGB1 SESN3 TERF2 ILKAP BLVRB NUCLEOLIN UXT ARFGAP2 EIF4A1 CLK1 SLC7A1 PRXL2C SLC25A38 BBC3 HDIP1 CHCHD5 IMPA1 TENT2 PITHD1 TLK1 ERGIC1 MMADHC NUDT16L1 NCKAP1L PRELID3B RHD LUC7L MYLIP PITPNB IRAK1 SRPK3 SHC1 UBXN7 EIF4EBP1 EMC7 NDUFA2 GRSF1 MAGT1 FAM32A SPPL2A WBP2 HMGB1 PCNP MARCHF7 DUSP5 COX7A2L RPL12 ALAD MARK3 NME1 ATP5MC2 EPB41 ASPM PA2G4 SF3B6 AEN KPNA4 KIDINS220 SLC39A8 AFG3L2 PPIB MESD MBD2 NOP16 BRWD1 MRFAP1 RARA EIF3B MYL12A KCMF1 REEP3 ROMO1 EIF1B UGCG ARID4B CCSER2 MRPS30 RPL18 BARD1 SH3BGRL3 HBG2 WASL HDLBP TKT TNFRSF10B BUD23 RGCC LGALS3 NEK1 ISG15 ATP5MC1 ZMAT3 PAFAH1B1 SNX2 GCLC TET2 UGP2 GPCPD1 NXT1 TNIP2 ZNF451 AGFG1 TTC19 POLR2D CERT1 AKR7A2 AFF4 PTTG1 STRAP FUS NAA15 NOP56 LUC7L3 NDUFB6 NAA16 UBA2 EEA1 NUDT22 RAN SCARB2 RBM25 KMT2E ICAM1 CAT ENO1 CMAS DDX55 GPBP1L1 SACK1G CCT2 TIMM23 UFM1 RABAC1 RBMS1 NDUFS8 MRPL54 PKN1 RNF181 AKAP12 SMARCA5 ARPP19 PPP3CA UHRF2 CKLF TPD52 LSM10 LTV1 VPS4B TARS1 CHMP1B DNAJA1 FNDC3B MICU1 TXLNA MARCHF3 ATF3 MAP3K2 RTN3 ORC4 CNPPD1 E2F4 RABEP1 CWC22 TPI1 MYDGF ARGLU1 DMGDH TMEM259 DAAM1 OTUD4 NDUFA9 LRRC57 SMIM1 RSAD2 HMBS PDIA6 CRKL MAFG TMEM263 PNRC2 APEX1 PPP1R13B HEBP2 NUP58 PARM1 PLD6 GLCCI1 CAMLG ZFAND6 DNAJC4 CCDC174 RCC1L TMED10 ZC3H8 UFSP2 ESF1 JAK1 EXOSC3 SDCBP USP7 B4GALT5 ARRDC3 TSC22D2 YPEL5 NDUFB10 MRPS14 ST6GALNAC4 IGLL5 RPS10 TSC1 CD27 RHCE FOSL2 RAB3B STRN3 METAP2 SEPTIN2 PSMC5 NBR1 TAF4B DUSP4 SNRPN SH3GLB1 VDAC3 MAP1LC3B STAU1 NEK7 STMN1 EEF1A1 THBS1 CD63 COX6A1 PDZD8 PCGF5 CIRBP JSRP1 ERGIC2 SREK1IP1 KPNA6 DR1 RLF RCSD1 HSPA4 SQLE SSR1 NARF HECTD1 KLRD1 SCD MEAF6 SHISAL2A TMEM87A KLHL24 SAMD4A PPM1A TTC14 AMD1 NUDT8 PKN2 SNX6 CA1 SEC61A1 MTPAP LAMTOR2 GLT8D1 HEPACAM ARL8B TEX9 GOPC HCLS1 EIF2A WBP4 CHD2 FBLN2 DTX3L MRPL57 GNAI2 UQCC2 SPTA1 GNL3L STMP1 CCDC122 SON MTCH1 NAP1L1 CDC42 ST6GAL1 OPTN UBA5 ZFAND4 RAD21 MED4 THAP2 ABCB9 USP34 EPC2 ZDHHC12 WARS1 ALG5 C15orf61 IFNAR2 SENP1 RPIA PUM2 BTF3 PRDX2 ZFAND5 CEBPG PPP3R1 MRPS26 HNRNPA1 CUL4A BROX USP47 AKIRIN1 FTL YES1 ATP5PD ANXA7 UTP23 TIMCC PIP4K2A GNG7 MT2A DYRK3 HSP90AB1 TTC3 RB1CC1 SMNDC1 TSPAN13 SIL1 CRTAP DTYMK GORASP2 DEK RAB30 CD3G LAMTOR3 RGS1 TNKS2 RPS14 NFAT5 PAIP1 EZR EIF4E TMEM70 KRR1 ERGIC3 MAPK1 PARP8 FOXK1 NHLRC2 SEC13 DMTF1 STAG1 ERO1A YBX3 MTX2 SYPL1 HIGD2A WDR3 RPS13 ZNF644 AKIRIN2 UBE2E1 SVBP PRMT1 HNRNPA3 NT5DC2 FGFR1OP2 CREB3L2 LMAN2 RNMT NAA38 DNAJB11 FAM89A BAG1 TASOR SRRM2 RPL28 POLR3K TTPAL ABHD14B SEL1L3 ST13 ABTB2 FAM204A JMY GABARAPL2 RPL39 ZFPM1 PTRHD1 RIOK1 DSTN MIDEAS UQCR11 CDC73 POP7 WDR54 XPO1 NDUFC2 TM9SF2 OCIAD2 TULP4 CDH1 EIF5B CCDC28A AHCY GMPPB PTPN6 CHMP2B DUS1L PPP4R2 SF3B5 ACADM SNAPC1 ADGRE5 RHOQ ITPA CCNDBP1 SDF4 ZEB1 CYCS PSMC2 SPATS2 SNRPA1 TMEM170A GRHPR CDKN1A UBE2K AKR1A1 PPIF MRPL47 TMPO TMSB4X STAT6 BAZ1A BCL2L13 SIRT1 CREBRF GMPR RPS15 ZNF844 NIT2 TMEM222 TRIP4 CHIC2 TPM4 CREM VPS26A SCAF11 OR52A1 WNT10A TCP11L2 WDR26 SNRPD2 TNFRSF13B BRD1 ZEB2 SLFN11 CD70 COPS2 FKBP4 VKORC1 SLC41A2 MTLN PDLIM1 BIRC6 PSMG2 CACYBP REST RFFL FBXO30 ORMDL1 DCP2 EXTL2 CFAP54 RSL24D1 MAN1A2 POLR3C ING3 RAB21 COX6B1 PDIA4 RSBN1L SLC14A1 MIMS2 PHF19 ZUP1 ATG101 LACTB ZC3H6 IGFBP4 SAFB GADD45A CEP57 EXOSC6 GCC2 DDIT4 E2F7 MMP24OS HBB SMC2 MDH2 B4GALT1 DNAJC2 FERMT3 PSMB6 ATG14 DCUN1D1 PSENEN TRPV3 FAM193A MRPL11 VEGFA RFK HBA1 COXFA4L3 NKG7 PGK1 RP9 SELENBP1 BZW1 RTRAF MRPL40 PDCD4 LAP3 ZBTB43 SBDS G3BP2 PFDN5 RAD23A RAPGEF2 SMU1 STK11 PPM1K ZC3H4 GNB2 MEI1 MITD1 TXLNG FAM50A COBLL1 RPL9 TUBA1B NEB TBC1D15 NDUFB9 TBCA KDM6A MTHFS MRFAP1L1 TIMMDC1 GZF1 ATOX1 TUBA4A NIFK MYL4 HERC4 VPS35 BLOC1S2 YWHAG PCNA HYCC2 ANKRD28 KAT7 CKAP4 CCND2 GATAD1 CKAP2 EPC1 TMOD1 PTMA MBD3 COX7A2 B3GAT3 LPCAT4 RMP64 BHLHE41 PSMB7 ARF6 UNC50 CLMB GSPT1 INSR FAXDC2 CCNH MORC3 SIVA1 RPN1 CIBAR2 MFSD2A EIF2AK3 BCL11A FOXN2 ZNF165 EDF1 GET3 ASAP1 CALU TFB2M RPL10A LSM5 REL DDX3X FAU TSC22D3 HIPK1 IFI16 ATP5F1A DAZAP2 PPIG RPL8 HNRNPK COPB1 YOD1 DNAJB2 UTP6 TMEM205 ST8SIA4 CREB1 MRPL34 VCPIP1 CRNKL1 BRI3BP DYNLL1 SENP2 ZC3H15 CD55 ACAA2 SDF2L1 ZNF800 GMFG NDUFAF8 TRIAP1 RNPS1 PSMD1 ZBTB2 NRDC STX18 CHTOP TRMT1L UBE2I OS9 CTNNAL1 YIPF4 TMBIM4 CCDC112 RPS5 PSMD6 FEN1 ZNF557 OAZ1 ZNF549 STX17 TP53BP2 STRBP ZNF326 H4C8 STT3A EIF3D ACTG1 CKS2 FKBP8 PTPN22 TXNDC11 ELOA PNP ATP5F1B PPP1R2 NDUFB11 EIF5 RBCK1 CLPTM1L UBE2J1 HES1 SLC25A39 ARFGAP3 PCID2 AASDHPPT MED28 BAZ2B CSNK1A1 UTRN FDPS SEC61B TBL1XR1 SELENOT EEF2 CHML NUS1 CRELD2 IFT25 TMED5 PIK3R1 NCOA4 USO1 SARS1 CDKN3 DDX21 GRINA COX7C DIMT1 COX19 CDC37L1 NANS SELENOW WNK1 CYTIP SLC30A1 ZNF622 ACVR2A SARNP AKAP9

Column: 41408_2023_787_MOESM6_ESM.xlsx-Exp2_DMSO_HFG_24hr-HGNC
Caption: Supplemental Data S3
Genes (2271): CBLL1 IGF2R FYN LRRC75A CNOT9 STXBP3 RASGEF1B MCM5 CYB561D2 GCFC2 RNF181 PGK1 MOB2 COPA FBXW11 SENP2 SCD CHD2 TMEM219 EIF2AK4 TPRKB SERPINB9 ZNF273 RSRC2 SARS1 PAIP1 DHX29 ALAS2 FUT8 RPS19 SF1 SENP5 FBXL20 UBR4 ATAD2B MSMO1 TRA2A SH3GLB1 SELENOK CDC37 NDUFV1 CIRSR RCL1 H4C9 MT-ND4 MTLN EXOC1 HSPA9 HMGN3 SUGT1 JUND CHST7 STX18 PHF20L1 VMP1 GTPBP8 NUB1 PARL CDKL5 PLXNA1 YOD1 CHAC2 PRDX5 HNRNPA1 KDM5B AFG3L2 RTRAF NDUFC2 GLRX5 IFI16 TSC1 LMAN2 UTY ARHGDIB ERGIC1 CCDC167 COBLL1 NFKBIE CBX6 FXYD5 NDUFAF4 DPM3 TFRC TRMT10C ZC3H4 NFIL3 WTAP COA8 PDIA4 SLC22A1 ADRM1 PTCD3 KDELR1 MAGT1 PPP1R15A SNX6 NIBAN1 LUC7L2 ACADM SYS1 ZBTB10 TFDP2 LY96 ZPR1 SLC38A10 UBAP2L SPG7 RNF19A MARCHF6 NDUFA1 MDM2 MRPL11 UBALD2 AHCY ITPR2 LARP4B STMN1 SP100 MACO1 LAMP3 SPCS1 MRPS14 CAT CNTRL HBM CFLAR LRRK1 NHLRC2 BMP2K CHMP4B REL TLK1 GYPA RRM2 RPA3 SMU1 STOM INTS13 SELENOM PLPP5 ERG28 MYO6 CSPP1 LRRFIP2 TAF1D KDELR3 CASP8 BRAF CNOT6L SPPL2A CERCAM C11orf58 TOP2A SND1 WNT10A ORMDL1 HECTD4 GTPBP1 RBM5 PRADC1 COQ8A ALAD PPM1K UBE2D1 DDX27 POLR2J APLP2 ACAP2 GATAD2A RHAG PPM1A ABCA1 STX17 PRKCSH COX5B TRAK2 UBE2E2 HNRNPA2B1 WARS1 MYLIP VPS51 OST4 TMEM87A PPM1G SRPK1 CFL1 LSM3 PAXX RHOQ LDHB SEC61A1 RPS10 NDUFB10 ARID4A NDEL1 SNW1 SAMD4A MDH1 DNAJA4 DSTN SDAD1 PANK2 RFC1 RBX1 MT-ND1 VPS26A TMOD3 PIM1 PAICS TM2D3 RAB11FIP1 MBP NOP14 ACSL6 RSBN1L RCC1L CSNK2A1 MTRFR MEAF6 PIM2 CALM3 GMPPA SLC3A2 GNAS P4HA1 EIF4EBP1 GLT8D1 SPG11 LAGE3 CALU R3HDM4 CRNKL1 IL7R H3-3B COX6C AKIRIN2 PKN1 E2F7 UPF2 PPIG RPL39 PIGQ EIF3M PPP3R1 OGFOD1 CHMP2B PLEC OPTN FBXO9 CALM2 IRF1 UTRN IRAK1 PARP1 ATP6V1B2 CCNH TCP11L2 HCFC1R1 TNFRSF9 CLK3 MLEC RPF2 ATF7IP TOP1 LBH TYW5 SCARB2 CDC37L1 NDUFB11 FTL SH3BGRL3 BPTF TP53BP2 ZNF7 NCKAP1L CREB1 RBM22 DNASE2 PNP JAK1 KIDINS220 HDIP1 ATP6AP1 DNAJC1 SFSWAP MRPL50 ACVR2A OGA HYCC2 SDC1 ZFAND4 RPL10A C9orf85 WDR26 RAB7A GSTK1 PRMT3 PRDM1 CDK17 E2F4 PHC3 CMTM6 SLC20A1 ATG12 PRDX1 PNPT1 BCAS2 MITD1 HMMR METAP2 CALM1 OXA1L GYPE NUGGC PRPF38B JAGN1 AP1S2 HSP90AA1 TSC22D3 MEF2A NME4 PPP3CA NOP58 GPR160 COX6A1 YIPF6 EBP RPSA APPBP2 ADIPOR1 MAGOH PRDX4 GPBP1L1 BTG1 TMEM259 SRPRA UIMC1 ZNF106 RPL23 PNRC1 DHX36 RAB21 TSC22D2 LIMD2 EIF2S3 TMCC2 AP2S1 PTMA MTHFS NUDT19 AAK1 NFE2L2 CFAP54 ADNP NEK1 PSMA5 IBA57 BTF3 ACTB KIF5B TIAL1 RPS14 CD27 CD44 NANS SCAMP2 PDIA3 BLVRB PRMT1 FUCA2 KRTCAP2 TOR1AIP2 FOS DCUN1D1 DRAM1 DENND4A OS9 PRP4K PTPN22 PYURF HINT1 ELOA KLHL21 DTYMK ERLEC1 PAK2 FEM1A ZDHHC12 GPI CHST15 SEC11C CD70 SPTSSA MDK GPBP1 GAPVD1 VCPIP1 CAPN2 TMEM106B YRDC CD38 HM13 FSAF1 RPRD1B PLEKHM2 ABCE1 ARL8A RAD54L2 EXTL2 LACC1 MCM3 TMOD1 GRHPR XBP1 FLCN CCT2 CREBRF PER2 FOXP1 LLPH CD63 CDK13 ANG MAPK1 RPL18 SMAP1 RMND5A RCOR3 TSPAN13 ZBTB20 TAB3 ATG101 ACADVL UBR2 CTSD BID DNAJA1 RPL8 PTRHD1 TTC39C TARDBP INO80 IDI1 MAPK10 CHP1 SESN3 SVBP ARRDC3 PIM3 SDCBP C6orf62 RHCE DDX3X ZNF275 UBA52 BOD1L1 BEX2 RB1 GDF15 EI24 ANXA6 EMC8 GABPB1 NINJ1 HBG2 CCDC69 WDR75 STX6 ZNF557 CHD4 IL12RB2 GINS2 SELENBP1 PPP1CB CNPY3 MIDEAS TMED5 DCTN3 S1PR2 UBE2F EIF2S2 SLC39A10 TRIP11 SEC14L1 NOP16 DST CCDC137 UBE2V2 NCOA4 CTSS TMSB4X NUDT8 NUP50 RBM33 PHB2 EAPP UNC50 EDEM3 NADSYN1 RPS3 DPH3 COX7A2L PYROXD1 PRDX2 FAIM SUPV3L1 PLD6 RRP15 SLC4A1 RPL4 MT2A PITPNB YARS1 GRPEL1 ZNRD2 MRPL10 BBLN COPS2 UBL5 ZBTB2 GPRIN3 VPS13C SIVA1 WASHC3 SEC61B ACTG1 COPS5 SPAG9 CHMP2A MBD3 HMCES SLC35F2 NUDT1 RLF S100A4 NDFIP1 SDHB MAN1A2 SOX6 CD47 HBB CTSH TGIF2 PIK3IP1 NHLRC4 ZNF264 TULP4 SLC25A5 RPS16 ATRAID MRFAP1L1 PSMG3 STRBP NFAT5 CD55 HERPUD1 ASNSD1 ARFGAP3 EDEM1 TMEM238 CENPF TOLLIP SNRPD2 ZNG1E THUMPD1 SRSF7 HOMER3 MORN3 MORF4L2 NAMPT COX19 CKLF BAZ2B THBS1 AGO2 RNMT TEX9 DBI DAD1 DCAF8 RBCK1 TMEM205 STK38L LITAF ZBTB44 TENT5C LGMN CNPPD1 PUS7L C19orf25 KLHL28 TMEM179B EDF1 AP1G1 SRSF10 RBBP6 PAAF1 PARP8 SLC30A1 GNB2 AKAP8L NFIA TACC1 SENP1 NR3C1 RNF10 PSMC2 DNPH1 STK40 GRN ZFAND6 STK11 EIF3D CHPT1 RPAP2 PDK1 PPCDC CHD9 EIF2B4 UBE2L3 SCAF11 FAM174A ST3GAL6 TRAM1 VIM DUS1L TFG TASOR JSRP1 SLC25A33 ARIH1 WBP4 ST6GALNAC4 RBMX CCDC112 SIAH1 KDM7A HSPA5 GOLGA2 DENND2C TERF2 DCP1A ZFR FAM13A BRD4 MAFG HNRNPH1 FUS PSMD7 COPS6 IMPA1 C15orf61 EPB42 DGKE MGME1 NCOA7 HMGB2 RAB9A CASP10 AP1S1 PUM1 ZEB2 CLPTM1L RPL36 PSMB6 TBCA NUDT5 ANXA5 RICTOR TRPM7 CKS2 METRN PPP1R2 TNPO1 CNN2 DTWD1 TSTD1 CUL1 PDIA6 ST8SIA4 TRIM58 SCYL2 UBLCP1 TAF4B PDXK GNAI3 SKP1 CAPRIN1 DUSP1 CHCHD5 SON PBX1 SNX2 HSPD1 NUDC FRA10AC1 ERO1A ATP5F1A FRYL TNFRSF10D TMEM263 NUDT4 DUSP22 HERC4 TIMM13 LRRC57 MFN1 MED13L ZNF830 SEC31A USP53 PPP4R2 PSMB7 GGH HSP90AB1 ARF6 PRKACB NFE2L1 ABHD5 DNAJC15 BRI3BP BMI1 SET AEN MORF4L1 GLRX JAZF1 MYL5 KCNK6 MYG1 ZNF844 TTC3 HES1 KMT2C MAP2K3 SLFN11 BCL11A MT1X MBD2 USP47 TNKS2 DERL1 PIK3CA KLRD1 SMARCA5 WDR33 MTMR3 SSBP2 PMPCB RC3H1 CCDC59 HNRNPAB CNPY2 FAM162A GPCPD1 PPP1CA STT3A PCNP NPRL3 TFAM YPEL5 THAP2 CYCS FAU GNA13 NUFIP2 BRD8 NME1 TXNDC11 MRPL47 ACAA2 UBE2I PPIF DNAJB9 KLF3 OTUD7B SYPL1 SLC25A38 HSPA4 PARP4 STK17A IER2 NIPBL CREBBP RSAD2 PSAP PPME1 IRF2BP2 CMTM3 ARL8B UQCRB EVI2A NSRP1 ILKAP VAMP2 IRF4 MRFAP1 LYRM1 RIMOC1 CCDC66 SMIM1 ZFTRAF1 SRPK3 SELENOW FBXL3 PCID2 DCAF12 TOMM7 MRPS34 MT-CO2 CKAP4 EIF1AY MT-ATP8 PAFAH1B2 RPL22 NUP98 RPL12 OCIAD2 NAA15 GOLGB1 UGCG CYSTM1 MARCHF7 NSUN6 YWHAB COX8A GAPDH PIN1 PSMC3 SDF4 MT-ND4L RNF11 TMEM59 MIMS1 COX17 ZNF83 SLC41A2 MRPL18 PHB1 HSPA8 OPA1 YWHAZ JUN KMT5B ZMYM2 HBG1 OSTC AHSP DDIT4 PRPF40A RACK1 NCAM2 NOLC1 ZNF800 NDUFB6 MPZL1 HBQ1 VAMP8 PAWR FZD5 SETD2 UPP1 TMEM97 INPP5F RAPGEF2 BSG TRA2B DNAJB6 CHID1 FMC1 FAM241A ARFGAP2 MDH2 RPN1 TARS1 RFFL ART4 MFSD11 HNRNPK ATP5PF CDKN2AIP WNT5B TXLNG MRPS21 DR1 REST BIRC6 SIRT1 MKRN1 ZMAT2 COPG1 PDE4B ATXN7L3B HNRNPA0 GTF2A2 EZR MRPL41 CPOX TTC14 ATP13A3 TBL1XR1 HUS1 DPM2 ST3GAL1 DNAJC4 PSMD1 HNRNPU ERGIC2 ZMAT3 EIF1 DNAJA2 WDR43 EVI2B STK17B HNRNPM SLC38A1 NDUFB2 SUPT3H G3BP2 ESF1 CLK4 COX14 UBA2 RBM39 GTF2B ABCB10 MZB1 TAPT1 UBE2W SOD2 SLC25A37 TLK2 UFC1 TRIB3 TMEM147 DDX6 FAM133B PPIB CITED2 FAM89B POP5 PBDC1 EDEM2 CD79A KCMF1 EIF1B CLK1 MARCHF3 NAA16 PARK7 ZNHIT1 TRAM2 USP7 SMARCE1 MCUR1 CACYBP NUCLEOLIN HSPB1 GZF1 SYVN1 PPP1R14B SSB MINPP1 RIPOR1 DGUOK NBR1 SLC44A1 STAT6 TECR DUSP11 MFSD2A MARK3 NDUFB7 EXOSC3 FOXO3 ISCU JOSD2 SNU13 NFYB BLOC1S2 DEDD2 KATNA1 PBXIP1 PLP2 DDX55 GSTP1 NAA50 RIOK3 SLU7 PPP6R3 OFD1 TRAPPC1 RGS13 SPCS2 PNPLA2 NECAP2 CCDC90B WBP2 RBM6 PFDN4 NFKBIZ DAAM1 ITGA4 PJA2 MRPS10 SEPTIN7 SLC25A39 CNOT4 GIGYF2 BUB3 LACTB BTG3 SENP6 TBC1D15 MRPL39 PDGFA SAT1 MRPL40 CRIPT USP8 TXNIP TMEM70 SRGN RAD21 NT5C LONP1 ITSN2 SSR3 RCSD1 ATP5PD CLPX MRPS22 TMBIM1 PDCD10 SELENOS BBC3 CDH1 VPS35 XRN1 SLC38A5 UFM1 LAMTOR2 SNCA SUZ12 VAPA TEX264 AASDHPPT BOLA3 BAX SRFBP1 CCNI ZFY PPP2R2A NUDT22 RPS5 RWDD1 AGFG1 TAGLN2 NOP10 MED25 FADS1 HSPH1 CEBPB CCDC88A MYL4 SPATS2 TUBB4B RHEB PCLAF P2RY10 P4HB BCL2L13 KLF1 TPM4 IST1 MED28 NFKBIA UTP23 GEM HEPACAM SRP72 SBF1 DUSP4 RPL9 AKAP9 TRAF4 AKIRIN1 RAB10 OTUD1 MAP3K2 AMPD3 MT-ND5 KPNA4 OARD1 MYL12A RTN3 RBM7 ANKH TSPAN5 GLCCI1 SSR4 RAB13 NIFK H2BC11 HMGCS1 AKAP12 AIRIM COQ10B DYNC1I2 RPL14 SDF2L1 BROX SLC35F5 DNAJB11 OTUD4 AKR1A1 GSTO1 TRNAU1AP PMM2 UTP11 EIF2A HBA2 MEI1 FICD ARFRP1 NR4A2 RAD23B ABCB9 CHCHD1 TRIP4 USO1 SERTAD1 ERGIC3 CCNT2 LUC7L ERP29 CPSF2 COX6B1 PLCG2 SLAMF7 EIF5B GPATCH4 TIMM23 GTPBP2 TMX4 EPC2 ZEB1 CSDE1 TRIM23 ERMAP CCDC110 SERINC2 XRCC4 PRDM2 NFKB1 PAPSS1 PSMD6 CBX5 EPC1 DNAJC10 HAX1 RPS13 CLDND1 CHCHD2 ZFPM1 SBDS ANXA7 SRP14 LAP3 AFMID EIF4B GPATCH8 COA1 CREM RNF115 BST2 CSNK1A1 MRPL57 BTBD1 PDCD2 RHOC SEL1L3 STRN3 ODC1 AMMECR1L POLH LEPROT MKI67 EIF1AX GOPC GIGYF1 MARCKS NUP58 SRD5A3 PNRC2 IRAG2 KMT5A TDG CHMP1B SAP30BP SIL1 ANK1 EEF2 STAT1 USP3 HAPSTR1 SCP2 FOSL2 RPL27A HBS1L GRINA GPX1 PCGF5 JUNB CPNE3 FBXO16 CLNS1A SRRM2 CYBA HEBP2 NKG7 LAMTOR5 CALR ATP6V1C1 TSNAX NDUFS5 BUD31 ATG14 BNIP3L LBR EPB41 STRAP USP22 SDE2 BUD23 FCHO2 CDC42 PCNA U2SURP ZFAND5 RORA MRPS30 TMEM208 MOCS2 MED10 GET3 TSSC4 SPTA1 MTPAP NDUFB4 KLF6 RASSF6 FN1 MESD SOD1 UROS KIAA0040 IER5 LYAR SMG1 SNRPD1 MMADHC PSMG2 RNPS1 ZNF644 CBR1 PTGES3 HMGB1 DNAJC2 MLKL SNRPN INSIG1 IFRD1 CRKL FKBP8 SRSF11 UQCR10 PSENEN SMC3 PFDN5 TNFRSF17 RRM1 RAP2C FERMT3 MAT2B TUFM NFIX RPL11 PDLIM1 SRSF8 THSD7A RPS6KB1 DDOST ZNF639 MANF CHML BAG1 UFSP2 PMAIP1 RABAC1 GCA TMEM258 ARL6IP4 TRIAP1 NICOL1 AFF4 ZNF770 DYRK3 FABP5 NDUFAF8 ZNF638 PPP4R3A TENT2 FTH1 TTPAL UBQLN1 TNRC6B STAU1 UBA5 CRB1 DDX5 ARPC5 COMTD1 TLE3 SHOC2 YPEL3 HMBS UXT RSF1 FECH GTF3C6 FBXW7 NHLRC3 ANKLE2 ACTR10 PDRG1 RPIA GMPPB VPS4B STXBP6 CCR7 DYNLL1 FAM50A CRIP1 SPCS3 CYTIP MEX3C COXFA4L3 PCF11 EIF3F SEC24D PTTG1 SPEN ATXN2 MED13 PA2G4 EML4 XPO7 NRDC BRWD1 NUCB2 SDHAF1 ZNF267 PDIA2 CETN2 UBE2D3 DMTF1 NEB GLUL MRPS15 TXNDC15 GART PRXL2C GMPR LRRC2 ITM2C LRPAP1 B4GALT5 PARP14 UBE2A USP12 DESI1 PRKDC MTO1 CRELD2 SPECC1 SEC61G AMD1 ELP2 CLIC2 CCNDBP1 ING3 ZNF165 EIF4A1 TALDO1 MAP1LC3B2 PTPN18 MRPL13 NAA38 DYRK1A CRTAP GTPBP10 PLXNB2 ATP5ME RAD23A PSMD12 COMMD3 TKT RPLP2 RPL3 PSMD2 MAGEH1 MAPK1IP1L RDX RPL7L1 ARMCX3 STX3 SAFB RPS11 MAP4K4 ATP5MC3 RPS27 DNAJB1 ZC3H6 MANEA WRN DTX3L STAG1 CYLD TFB2M DDIT3 B9D1 KPNA1 CGGBP1 MRPL58 FKBP11 GNAI2 ANKRD10 ST6GAL1 FDPS MAP1LC3B EP300 YWHAH MAN1A1 ENO1 CUL4A CIAO2A RSBN1 SLC35B1 FBXO34 ATP5F1B AKAP19 UROD ARGLU1 CAPZA2 GCLM NCBP2 CPEB2 QKI RRS1 PANK3 PTPN6 TRIM59 SEPTIN2 ICAM1 SLC14A1 MRPS6 CD36 PNPLA8 COPZ1 HMGCL FUBP1 TNFAIP3 AP3B1 ATXN1 BPGM NDUFC1 DAZAP2 HBA1 SVIP NOP56 TIMMDC1 PIP4K2A RAP1B ZNF532 CALCOCO1 PHGDH DMGDH COX7C TSLIG3A MIB1 MEF2C CDC27 XPO1 PEBP1 TRIM13 ATF1 ARPC5L SNRPA MBNL2 HINFP BRI3 BBS12 SYTL1 PNO1 LMAN1 NAP1L1 SQSTM1 JCHAIN ZNF549 PIK3R1 FIP1L1 RP9 UQCRQ C12orf57 MNT STAM NEK7 WNK1 RYBP NDUFAF3 ZMYM5 GABARAPL2 BHLHE41 FAM193A YBX3 TSPYL1 TMEM167A TXNL1 DNAJB2 PPA1 WASL PUM2 MYL12B RPS15 MXD1 SHC1 PPP4R3B FAM204A PFDN2 SF3B3 RALA STMP1 DCUN1D5 RFK NDUFAF2 FAM32A PEF1 RPN2 EAF2 TNFRSF12A TNS1 CNBP CTNNB1 ATP1B1 MSI2 CENPU ACAT2 TMEM106C ARPC2 FGFR1OP2 JMJD1C VDAC3 DNAJB14 MPC1 RRP1 YWHAG LARP1 SWT1 PCGF3 MTX2 CSNK1D FAM13B ANAPC16 GYPB PSMA4 SSR2 NFE2L3 SLTM HADHA RSL24D1 ANKRD9 LYZ MRPL34 NDUFB9 EBAG9 SREK1 EIF2AK3 CD9 DCAF13 WDR54 SRSF3 ELF1 EIF3E MICAL3 USP34 ATOX1 ADSS2 PITHD1 MYNN FKBP4 IFT25 UBE2B TM9SF2 COPB2 H2AZ1 HIPK1 YES1 LSM10 PEA15 LSM5 RPL41 LRRC59 CPEB4 SHISAL2A RAB30 SRSF6 GORASP2 MAP4K5 CDC34 CHPF FAM107B NADK RGCC MMAB ANKRD40 ROMO1 MT-ND3 TSG101 UBE2K MT-ND2 PAN3 BACH1 BABAM1 RLIG1 MED4 NFKB2 POU2AF1 DDI2 ADAM10 TCEA1 FBXW5 EBNA1BP2 TNFRSF13B AIP WSB1 GTF3A CERT1 TRIM72 ARPP19 ZDHHC2 EEF1E1 ABTB2 NEDD4L ZC3H15 TMCO1 TERF2IP CHIC2 RGS1 RPLP0 TMPO SLITRK5 HIVEP2 RALGAPA1 SREK1IP1 CYBC1 KAT6A HECTD1 SSR1 STIP1 MGAT1 DHX15 CFAP97 ARL4A TATDN1 LYL1 ASF1A MT-ATP6 NT5DC2 MTURN TUBA4A RARA CAV1 RPL28 SLC40A1 SF3B6 H4C8 ZUP1 DNAJB4 SLC25A6 PHF19 RTN4 MFF TAL1 RNF149 ATP5MC1 TOPORS DIMT1 HBD KMT2B RRBP1 MS4A1 SLC25A4 B4GALT1 FBXO30 FBLN2 DYNLT1 N4BP2L2 CCDC186 CLTB PSMB4 COXFA4 FNIP1 ZFX IDH3G CD46 RAB5A SPTBN1 ALYREF NCF2 HIVEP3 MAN2A2 ZBTB21 PCMTD1 C15orf40 RPS27L CRK IGLL5 HTATSF1 APEX1 NPM3 MSN LGALS3 EIF2AK1 SMAP2 TIMCC ACTR3 MRPL55 MYL6B DHRS7 C1orf52 NDUFB3 CASTOR2 UGP2 EIF4E PDCD7 TIMM44 S1PR4 RPS4Y1 THUMPD2 GCLC ATF4 POU2F2 SEC13 WDR45B MT-CO1 SLC12A2 GLRX2 MIMS2 ATP2B1 TGS1 TMED2 IFNAR2 NR1D2 ZBTB38 SMC2 RPS23 ZNF451 BLNK PRELID3B MMP24OS FBXO7 CCND2 LEMD3 RUFY3 MYC PSMF1 RRP8 WHAMM NOL9 CIBAR2 RRP9 CAMLG EXOSC6 DCP2 BTG2 UBE2H IDH2 ARID4B PDCD4 TNFRSF18 MTDH IDNK HERPUD2 COX7A2 RBM25 TCERG1 NT5C3A LAMTOR3 PPP1R15B AKR7A2 CMAS PSMD9 H2AC6 RHD ANKRD28 REX1BD KAT7 FAXDC2 RCHY1 TTC19 CEP95 TPI1 ZNF281 FHDC1 GNG5 FHL1 TRADD KLF10 RRAGC CDC6 MBOAT2 RPS4X CEBPG MXD4 KDELR2 ZKSCAN8 CWC22 UBC ATP5F1E ZMYND11 MT-ND6 CLEC2B ZCCHC3 INTS6 UTP6 ZHX2 ASPM CCDC85B COPE ORC4 NENF FEN1 PALM2AKAP2 GRSF1 FNTA ANAPC11 EMC7 CDK2AP2 EIF5 BZW1 RTF1 QPRT PTMS HNRNPH3 CUL5 RPL10 EIF6 PGP MRPL54 NABP2 ISCA1 ISG15 COPB1 SYNCRIP NATD1 H2AJ AEBP2 BTF3L4 GSPT1 MKLN1 RAB14 UBB TP53 C1D NUS1 RELB ATP2B4 RCN1 FKBP5 PAFAH1B1 BAZ1A POLR3K CA1 USP15 LTV1 ELOB SMC1A SERINC1 DUSP5 TMED10 SMAD5 FBXW4 PURB SQLE ARMC8 RNF144B HIVEP1 ADPRS ZNF562 BARD1 AP1M1 UBE2E1 MBTPS1 RALGPS2 YIPF4 ZFP36L1 HELLS CORO1B TUBA1B ASH1L CIRBP MCMDC2 GTF3C4 UFD1 RAB22A NPC2 SERP1 METTL5 DEGS1 GMFG FURIN GCC2 JMY RPL6 SNAPC1 CCDC174 EGR1 CHD1 TNFRSF10B TRPV3 TAPBPL HEMGN EIF3L RNASEH2C PKM PAPOLA SOX4 RFESD UQCRH HRK ZNF805 SLC39A8 POP7 SLC7A1 SEM1 UQCR11 CD79B RBM8A CUL3 HNRNPDL GOLPH3 RB1CC1 CREB3L2 FBXO21 GUF1 EBPL ROCK1 CRBN REV3L TMEM222 TIMM10 VEGFA KMT2E CCDC28A ANAPC5 VCP HEXIM1 XRCC6 SYF2 CLCC1 FGF2 EBF1 RYK CSNK2A2 MED31 CEBPZ MIA2 PARM1 UBXN7 SAMD9L MTCH1 SKIL PDZD8 TXLNA PSMC5 CDC42SE1 WAC ATP5MC2 ZNF207 RPL31 UBE2Z DHX37 ASAP1 TRMT1L KRCC1 ZC3H8 FYTTD1 BANP SFPQ MAP2K2 HIKESHI NSD3 IFT57 CLCN3 KIAA1586 DNAJC3 OGT TCEANC ITGB1 EIF2S1 TMEM109 GNG7 SCPEP1 CFDP1 PRRC2C IVNS1ABP RPL29 TACO1 UHRF2 SDHD UBE2J1 GDE1 EEF1A1 NXT1 DMAC2L ZBED5 FNDC3B DKC1 EEA1 ALG5 SART3 RAB8A ZNF326 GABARAPL1 FBXO28 CCDC122 RABEP1 ZBTB43 H1-2 THOC2 NDUFA9 ZCCHC8 SLC50A1 TMEM230 MRPS26 SNRPA1 RBM15B ZC3HAV1 S100A6 RAC2 ACP1 NOP53 TNIP2 LAMTOR1 MPLKIP NFE2 IGFBP4 GKAP1 HCLS1 APPL1 LPCAT4 EIF3J ZNF121 PKN2 CDKN2C CDK14 RPL34 CDKN1A CPM KCNAB1 EIF3B KRR1 USP48 ATXN2L LRIF1 BRK1 GNL3L KDM6A PNKD OR52A1 RAB18 TRAPPC6B NDUFA2 XPOT ATP5PO USP32 CKAP2 HIGD2A CHURC1 MLLT3 ULK1 AUP1 TMEM192 ST13 RMP64 CAST WDR3 NIT2 ABHD14A RABGGTB MORC3 RBMS1 REEP3 STT3B CXXC5 BRD1 EZH1 FGD4 TGFBR3L ZNF622 CLMB TUBA1C GOT1 SACK1G CDC42SE2 MCM4 NDUFAB1 ANP32E SMNDC1 PGM3 ATP5F1D HNRNPC DNAJC12 PPP2CA TSPO2 GADD45A POLR3C COPS3 PSPC1 CD48 AHNAK UQCC2 HDLBP TPD52 PPTC7 RAB3B GADD45B SLC2A1 KTN1 KDM6B YY1 CTNNAL1 PAIP2 RIT1 TMED9 H3C10 TMEM214 RAP2B UQCRC1 CD74 TMEM170A KPNA6 METTL9 DDX21 RIOK1 TMSB10 CDKN3 MAZ CDC73 TCF3 MICOS13 TMC5 HMGA1 GSK3A IP6K1 SELENOT JTB IRS2 PPDPF KCNN3 VCPKMT TESC NAXE CD53 MOB4 UBE3A DTNB FBRS DEK SNX3 HACL1 TMEM160 CEP57 HMOX1 CA2 YAF2 MIER1 LARP4 SRM MFSD12 DYRK4 NUDT16L1 MICU1 HSP90B1 FAM89A LCOR GNLY B3GAT3 CD3G PLEKHJ1 EIF4G2 FOXK1 THRAP3 GTPBP4 RPS2 MRPL22 CD151 RAB27A SF3B5 NBDY UBE2G2 ETF1 TMBIM4 LAX1 CHTOP ARLN RAN LUC7L3 NDUFA8 PABPC4 SNRPG TXNDC17 CPT1A MYDGF ATP6V1F LPIN2 ITPA DNMT1 HNRNPA3 TET2 CCNL1 VKORC1 AURKAIP1 FAM117A INSR ABHD14B USP36 GLS MXI1 TMEM218 NARF MYL6 PPP1R12A HSD17B4 IK CCSER2 RPS6KA3 FOXN2 PPP1R13B SARNP ALKBH7 RPL23A OAZ1 ADGRE5 USP9X PPIL4 STAG2 SYNGR2 HACD1 PSMA7 ATF3 TIMM9 ITGA6 GATAD1 POLR2D KLHL24 PHF3 NDUFS8 SEL1L RAC1
